Paper: PMC10203587
Source: Rummagene, which extracts columns of genes from supplementary tables. Genes are given as human symbols even where the study used another organism, and not in the table's order.

Column: Table1.XLSX-Supplementary_TableS5-SUPPLEMENTARY_TABLE_S5_Details_of_candidate_genes_Name_Chromosome_ID_and_their_biological_functions_in_mammals
Caption: Click here for additional data file
Genes (11): ZMAT3 RGS20 CERS6 MYCT1 TCEA1 PLEKHA5 CKB EIF5 LYPLA1 MARK3 MRPL15
